Source: Rummagene, which extracts columns of genes from supplementary tables. Genes are given as human symbols even where the study used another organism, and not in the table's order.

Genes (223): RUVBL2, RBM12B, DDX5, PSMC4, TEX10, RPS12, AFG3L2, RBM15, DHCR24, USP9X, COPG1, COPB1, MSH6, HSD17B10, HM13, YLPM1, COPA, GRWD1, NTPCR, NARS2, DYNC1H1, IPO7, SLC25A1, PFKL, TMEM97, MCM6, ATP6V1C1, SRPRB, TMEM11, TRIM4, FLOT2, SEC61A1, UMPS, CAND1, GMPS, NDUFS3, ATP5F1A, TUBG1, SLC25A22, ESYT2, HDHD5, PIGW, NDUFS2, EIF3D, CCT7, PIGT, NDUFV2, RAB1A, ERLIN1, DHX9, PCK2, MATR3, EMC4, PSMC2, MYL6, IDH3B, POLD1, PHB1, ETF1, MYH10, CCT8, TMEM33, EIF3F, STOML2, TRMT10C, YARS1, NNT, RPS2, RRP7A, IARS1, IDH3G, RTRAF, DDX47, RPSA, PSMD2, CHP1, TM9SF3, MT-CO2, KPNA2, SENP3, SPCS2, MSH2, DDX6, KIF22, RAB5A, CTBP2, WARS1, FARSB, NDUFA2, RER1, TUBA1C, YARS2, NIPSNAP1, DDX39B, TRIP13, JAGN1, SLC1A5, SMPD4, DPM1, CLPB, TARDBP, LUC7L, KRT16, DARS2, EIF3B, LONP1, PKM, ZDHHC21, LPCAT1, RAB11A, TIMM50, NAA11, EIF3G, TSPO, SMC3, ATAD3A, HACL2, ATP5F1B, LRPPRC, LRRC40, SSR4, SFXN4, ALDH18A1, RPN2, SFPQ, YTHDF2, PYGL, ITM2C, ACTA2, NCAPH, MT-ATP6, ERLIN2, DDX19A, RAB6A, NDUFA6, EI24, PDS5B, MCM4, NDUFV1, NDUFB9, CSE1L, SRM, PISD, BAG2, MMS19, SFXN1, DDX1, NKRF, GNAS, CAPZA2, TSFM, MCM7, MYO1D, AIMP1, DDX31, FASN, ACAT1, SPCS3, LARS1, RTCB, ARF4, KRTCAP2, ABCF2, ALDH1L2, UBE3C, YTHDC1, PPAN-P2RY11, ARL1, DCTN1, MRPL41, XPO1, NOM1, NPM1, S100A9, TUBA1A, HAX1, CLK1, NUP188, TUFM, PHB2, SLC3A2, ABCB10, TSLIG3A, UTP25, NAP1L1, CTPS1, MAGED2, KPLCE, IRS4, SLC25A4, DDOST, SERPINH1, SPTLC1, RPS27A, CCT4, ASS1, ADGRG4, AAAS, MRPL47, ATP5PB, NUP205, LBR, HSP90AB1, SURF4, RCN2, MAP2K2, DIS3, RHBDD2, HSDL1, ATP1B3, SSB, UTP20, SPTLC2, DHX30, MAD2L1, ATAD1, NDUFS8, RACK1, HSP90B1, RPS20, THEM6, MYH9, RPLP1
Column: 41375_2023_2130_MOESM3_ESM.xlsx-227-Protein

Genes (40): UMPS, PISD, PCK2, IDH3B, GMPS, PFKL, LPCAT1, DDOST, NNT, NDUFS3, LBR, NDUFA2, CTPS1, ACAT1, NDUFV1, PYGL, NDUFV2, NDUFB9, RPN2, PIGW, ALDH18A1, HSD17B10, PKM, IDH3G, FASN, SRM, NDUFS2, PIGT, SPTLC2, DPM1, ATP5F1A, SMPD4, ATP5PB, ASS1, SPTLC1, NTPCR, NDUFA6, NDUFS8, ATP6V1C1, ALDH1L2
Column: 41375_2023_2130_MOESM3_ESM.xlsx-代谢-Protein

Genes (8): PCK2, FASN, SMPD4, PKM, LBR, ATP5F1A, CTPS1, ALDH18A1
Column: 41375_2023_2130_MOESM3_ESM.xlsx-热图-Protein

Paper: PMC10844076
